Paper: PMC13743935
Gene lists read by software from the paper's tables and supplementary files (Rummagene). Names were converted to human gene symbols, whatever the organism studied; row order is not kept.

Column: mmc1.xlsx-CPTAC-HCC-Prognosis-associated_protein_candidates_from_CPTAC-HCC_cohorts
Genes (2036): A1CF, AADAC, AADAT, AASDH, AASS, ABAT, ABCA10, ABCA2, ABCA6, ABCA8, ABCB11, ABCB4, ABCB5, ABCB7, ABCC11, ABCC12, ABCC2, ABCC3, ABCC6, ABCC9, ABCD3, ABCD4, ABCG5, ABCG8, ABHD10, ABHD14B, ABHD2, ABHD5, ABHD6, ABI3, ABLIM2, ABLIM3, ACAA1, ACAA2, ACACB, ACAD10, ACAD11, ACAD8, ACADL, ACADM, ACADS, ACADSB, ACADVL, ACAP1, ACAT1, ACAT2, ACBD4, ACBD5, ACE, ACMSD, ACO1, ACO2, ACOT1, ACOT12, ACOT13, ACOT4, ACOX1, ACOX2, ACOX3, ACP5, ACSF2, ACSF3, ACSL1, ACSL5, ACSL6, ACSM2A, ACSM2B, ACSM3, ACSM5, ACSS2, ACSS3, ACTN4, ACTR10, ACY1, ACY3, ACYP2, ADA2, ADAMTSL3, ADAMTSL5, ADCK5, ADCY6, ADGRL4, ADH1A, ADH1B, ADH1C, ADH4, ADH5, ADH6, ADHFE1, ADI1, ADIRF, ADK, ADPRS, AFDN, AFG1L, AFG2A, AFG3L2, AFMID, AGAP3, AGL, AGMAT, AGMO, AGO1, AGO3, AGO4, AGPAT2, AGPAT3, AGXT, AGXT2, AHCY, AIFM1, AIG1, AK2, AK3, AK4, AKAP1, AKAP11, AKAP19, AKR1A1, AKR1C1, AKR1C4, AKR1D1, AKR7A2, AKR7A3, AKT1, AKTIP, ALAD, ALDH1A1, ALDH1B1, ALDH1L1, ALDH2, ALDH3A2, ALDH3B1, ALDH4A1, ALDH5A1, ALDH6A1, ALDH7A1, ALDH8A1, ALDH9A1, ALDOB, ALG10, ALG5, ALKBH7, ALKBH8, ALS2CL, AMACR, AMDHD1, AMFR, AMOTL1, AMPD2, AMT, ANKIB1, ANKRD12, ANKRD36C, ANO1, ANO4, ANXA1, ANXA4, ANXA6, ANXA9, AOC3, AOX1, AP1B1, AP1S1, AP2M1, AP2S1, AP5M1, APBA1, APEH, APOA1, APOA5, APOC3, APOC4, APOD, APOL2, APOL3, APOL6, APOO, APOOL, APRT, AQP1, AQP11, AQP9, AR, ARAP3, ARF6, ARG1, ARHGAP15, ARHGAP23, ARHGAP24, ARHGAP25, ARHGAP26, ARHGAP27, ARHGAP29, ARHGAP31, ARHGEF10, ARHGEF10L, ARHGEF12, ARHGEF26, ARHGEF37, ARL6IP1, ARL6IP5, ARL8A, ARMC10, ARMC5, ARMCX2, ARPC1A, ARRDC1, ARSA, ARSL, ARVCF, AS3MT, ASAH1, ASB9, ASL, ASMTL, ASPDH, ASPG, ASPM, ASS1, ATG3, ATG4C, ATL3, ATOSA, ATP11C, ATP5F1A, ATP5F1B, ATP5F1C, ATP5F1E, ATP5IF1, ATP5ME, ATP5MF, ATP5MG, ATP5MJ, ATP5PB, ATP5PD, ATP5PF, ATP5PO, ATPAF1, ATPAF2, AUH, AXL, AZGP1, BAAT, BAD, BAG1, BAIAP2, BBOX1, BCKDHA, BCKDHB, BCKDK, BCL2, BCL2L13, BCL2L2, BCO2, BCS1L, BDH1, BDH2, BHMT, BHMT2, BIN3, BKGD, BLTP1, BLVRB, BMPER, BNIP2, BNIP3, BOK, BORCS5, BORCS6, BORCS8, BPHL, BRAF, BRF1, BRPF1, BRWD1, BSCL2, BSDC1, BTD, BTN3A2, BTN3A3, C11orf52, C19orf12, C1QTNF1, C1RL, C1orf50, C2CD2, C4orf33, C6orf120, C8orf82, CA14, CA5A, CAB39L, CACNA2D1, CACNA2D2, CALD1, CALHM5, CALM3, CALML4, CAMK4, CAPN1, CAPN5, CAPNS1, CARD16, CARD19, CARHSP1, CARS1, CASK, CASP1, CAST, CASTOR1, CAT, CAV1, CAV2, CAVIN1, CAVIN2, CAVIN3, CBFA2T3, CBR1, CBR3, CBR4, CC2D1A, CCDC167, CCDC22, CCDC25, CCDC28A, CCDC69, CCDC90B, CCDC9B, CCL5, CCM2, CCNL2, CCNY, CCRL2, CCS, CCZ1, CD14, CD2, CD300LF, CD302, CD36, CD38, CD5, CD68, CD81, CD82, CD8A, CDC37L1, CDC42BPB, CDC50B, CDH1, CDH2, CDH5, CDK18, CDK5RAP3, CDKN1B, CDNF, CDO1, CDS2, CEBPD, CENPF, CEP126, CEP170B, CEP20, CEP63, CERK, CERS4, CES1, CES2, CES3, CFAP410, CFHR3, CFL2, CFLAR, CGNL1, CHCHD5, CHDH, CHEK1, CHN2, CIAO2A, CIDEB, CISD3, CKM, CLCC1, CLDN12, CLDN5, CLEC4G, CLIC2, CLMN, CLNS1A, CLPB, CLPP, CLPX, CLRN3, CLTB, CLUH, CLYBL, CMBL, CMC2, CMKLR1, CMPK1, CMPK2, CMTM6, CNDP1, CNDP2, CNOT12, CNOT6L, CNRIP1, CNTROB, COASY, COBL, COBLL1, COL14A1, COL28A1, COL6A1, COL6A2, COL6A3, COLEC10, COMMD5, COMT, COMTD1, COPS7A, COPZ2, COQ10B, COQ3, COQ4, COQ5, COQ6, COQ7, COQ8A, COQ9, CORO1B, CORO2B, COX18, COX19, COX4I1, COX5A, COX5B, COX6A1, COX6B1, COX6C, COX7A2, COX7A2L, COX7B, COX7C, COXFA4, CPA3, CPEB2, CPEB3, CPNE8, CPOX, CPPED1, CPS1, CPT2, CPTP, CRACD, CRADD, CRAT, CREB3L3, CREG1, CRIP2, CRK, CROCC, CRY2, CRYAB, CRYBG1, CRYBG3, CRYL1, CRYM, CRYZ, CRYZL1, CSAD, CSRP1, CTBS, CTH, CTIF, CTNNA1, CTNNB1, CTNND1, CTSD, CTSF, CTSL, CTSO, CTSZ, CUL5, CUTC, CYB5A, CYB5R2, CYGB, CYP1A1, CYP1A2, CYP26A1, CYP27A1, CYP2A6, CYP2A7, CYP2B6, CYP2C18, CYP2C19, CYP2C8, CYP2C9, CYP2D6, CYP2J2, CYP2U1, CYP3A4, CYP3A5, CYP4A11, CYP4A22, CYP4F11, CYP4F12, CYP4F2, CYP4F3, CYP4V2, CYP7B1, CYP8B1, CYTH4, CZIB, D2HGDH, DAAM1, DAAM2, DAG1, DALRD3, DAO, DAPK1, DBI, DBT, DCAF11, DCAKD, DCD, DCLK2, DCPH1, DCUN1D3, DCXR, DDAH1, DDB1, DDB2, DDC, DDI2, DDT, DDX19B, DDX60, DECR1, DECR2, DENND10, DENND11, DENND1A, DENND1B, DEPDC5, DEPDC7, DERL1, DERL2, DGAT1, DGAT2, DGLUCY, DGUOK, DHFR, DHRS1, DHRS11, DHRS4, DHRS7, DHRS7B, DHRSX, DHTKD1, DHX32, DHX58, DIO1, DIP2C, DLC1, DLD, DLG1, DLST, DMAC1, DMAC2L, DMD, DMGDH, DMXL1, DNAH11, DNAH17, DNAI3, DNAJA2, DNAJA3, DNAJB4, DNAJC11, DNAJC22, DNAJC25, DNASE1L3, DNPEP, DNPH1, DOCK2, DOLPP1, DOP1A, DPF3, DPH5, DPP3, DPP9, DPYS, DPYSL3, DSG2, DTD2, DTNB, DUS2, DUSP3, DYNLL2, DYSF, EARS2, EBPL, ECH1, ECHDC1, ECHDC2, ECHDC3, ECHS1, ECI1, ECI2, EDEM1, EDEM2, EEF2K, EFHD1, EFR3A, EGFL7, EHBP1, EHD2, EHD3, EHHADH, EI24, EIF4E3, EIF4EBP2, ELAC1, ELAC2, ELFN1, ELMO1, ELMOD2, ELN, EML1, ENDOG, ENG, ENO3, ENOSF1, ENPEP, ENPP1, ENTPD5, ENTPD8, EPB41L4B, EPB41L5, EPHB2, EPHX1, EPHX2, EPM2A, EPN1, EPS15, EPSTI1, EPX, ERAP2, ERBB2, ERC1, ERG, ERG28, ERGIC1, ERLIN2, ERP29, ERP44, ESAM, ESD, ESPN, ESRP2, ETFA, ETFB, ETFDH, ETFRF1, ETHE1, ETNK2, ETNPPL, EVA1A, EVI5L, EXOC3L4, EXOC6B, F11, F9, FAABTP, FAAH, FAAH2, FABP1, FAH, FAHD1, FAHD2A, FAM110C, FAM13A, FAM151A, FAM162A, FAM185A, FAM193A, FAM20C, FAM234A, FARP1, FARP2, FAS, FBP1, FBXL17, FBXL4, FBXL8, FBXO2, FBXO31, FBXO38, FBXO44, FBXW5, FCGRT, FCHSD1, FCN1, FCN3, FCSK, FDFT1, FDX1, FDX2, FDXR, FECH, FERMT2, FGD4, FGD5, FGD6, FGF2, FGGY, FH, FHIP1B, FHL1, FHL2, FIGN, FLII, FLNA, FLT4, FMC1, FMO3, FMO4, FMO5, FNDC3A, FOXRED1, FPGS, FRY, FRZB, FTCD, FTH1, FTL, FUCA1, FUNDC1, FUOM, FXN, FYB2, FYN, FYTTD1, G6PC1, G6PC3, GAA, GALC, GALE, GALK1, GALM, GALT, GAMT, GANC, GAS2, GATD3, GATM, GBA2, GBA3, GBE1, GBP1, GBP3, GBP4, GBP7, GCAT, GCDH, GCGR, GCH1, GCHFR, GCK, GCKR, GCLC, GCSH, GDA, GDE1, GFOD1, GFOD2, GFUS, GGACT, GGT5, GHDC, GHITM, GIMAP1, GIMAP4, GIMAP5, GIMAP7, GIMAP8, GIPC2, GIPC3, GJB1, GJB2, GLDC, GLOD4, GLOD5, GLRX5, GLS2, GLT8D1, GLUD1, GLYAT, GLYATL1, GLYCTK, GMPPA, GMPPB, GMPR2, GNA11, GNA12, GNA14, GNAI3, GNAO1, GNG10, GNG11, GNG12, GNG7, GNMT, GNPNAT1, GORASP1, GOT1, GOT2, GPAM, GPC1, GPD1, GPHN, GPI, GPM6A, GPR155, GPR39, GPRC5B, GPT, GPT2, GPX1, GPX2, GPX3, GRAP, GRAP2, GRB14, GREM2, GRHPR, GRK3, GRPEL1, GSS, GSTA1, GSTA2, GSTK1, GSTM1, GSTM4, GSTM5, GSTO1, GSTP1, GSTT2B, GSTZ1, GTF3A, GYG2, GYS2, GZMA, GZMH, GZMK, GZMM, H6PD, HAAO, HACD3, HACL1, HADH, HADHA, HADHB, HAGH, HAO1, HAO2, HDAC10, HDAC5, HDAC6, HDDC3, HDGFL3, HDHD2, HDHD3, HDHD5, HDLBP, HEBP1, HEBP2, HECTD3, HECW2, HERC5, HEXD, HGD, HGFAC, HIBADH, HIBCH, HINT1, HINT2, HMBOX1, HMBS, HMGCL, HMGCS2, HMGN5, HNMT, HOGA1, HOMER2, HOOK1, HOPX, HP, HPD, HPN, HRAS, HRG, HRNR, HSBP1, HSCB, HSD11B1, HSD17B10, HSD17B11, HSD17B13, HSD17B6, HSD17B7, HSD17B8, HSD3B7, HSDL2, HSPA12B, HTRA2, HYCC2, HYI, HYKK, IBA57, IBTK, ICAM2, ICOSLG, IDH1, IDH2, IDNK, IFI16, IFI27, IFI44, IFIT1, IFIT2, IFIT3, IFT140, IFT43, IGSF8, IL16, IL18R1, IL1R1, IL33, IL6ST, IMPACT, INHBC, INHBE, INO80B, INPP4A, INPP5B, IQGAP2, IQSEC1, IRAG1, ISCA1, ISOC1, ISOC2, ISYNA1, ITCH, ITGA1, ITGA3, ITGA7, ITGA9, ITGAL, ITIH1, ITIH4, ITIH5, ITPR2, ITPRID2, ITSN1, IVD, IYD, JAK1, JAK2, JAM2, JAM3, JCHAIN, JMJD7, KALRN, KANK1, KANK2, KANK3, KAT2B, KATNAL2, KBTBD7, KCNJ8, KCTD21, KDM8, KDR, KDSR, KGD4, KHK, KIAA1217, KIAA1671, KICS2, KIF13B, KIF1C, KLHDC10, KLHDC2, KLHDC4, KLHDC7A, KLHDC8B, KLHL15, KLHL20, KMO, KRAS, KRT1, KRT10, KRT16, KRT18, KRT2, KRT35, KRT78, KRT8, KRT9, KXD1, KYAT1, KYAT3, KYNU, L2HGDH, L3HYPDH, LACTB, LAMA5, LAMB2, LAMTOR3, LAP3, LARP1B, LARP4, LCAT, LCK, LCP2, LDHD, LDLRAP1, LEPR, LETMD1, LHPP, LIAS, LILRB4, LILRB5, LIME1, LIMS2, LIN7C, LIPA, LIPC, LIPT1, LIPT2, LLGL2, LMAN1, LMF1, LMO7, LMOD1, LNX2, LOC102724560, LONP1, LONP2, LPA, LPCAT3, LPIN2, LPP, LRATD2, LRBA, LRCH1, LRIG1, LRP1, LRRC28, LRRC40, LRRC41, LRRFIP2, LRSAM1, LSS, LTA4H, LTC4S, LYRM1, LYRM9, LYST, MACROD1, MAGI1, MAGI3, MAIP1, MAL2, MAN2B2, MAN2C1, MAOA, MAOB, MAP2K1, MAP2K4, MAP2K5, MAP3K5, MAP7, MAPDA, MAPRE3, MARCHF6, MARS2, MARVELD3, MASP1, MASP2, MAST3, MAT1A, MAT2B, MATN2, MB, MBL2, MBLAC1, MBLAC2, MCAT, MCC, MCCC1, MCCC2, MCEE, MDH1, MDP1, MECR, MERTK, METAP1D, METTL26, MFSD8, MGLL, MGMT, MGST1, MGST2, MIA2, MIA3, MICAL2, MICAL3, MICOS13, MICU3, MIGA2, MIMS2, MINDY1, MIOS, MIPEP, MISP3, MLPH, MLYCD, MMAA, MMAB, MMACHC, MMUT, MOB3C, MOCOS, MOCS3, MOGS, MON1A, MOXD1, MPC1, MPC2, MPDZ, MPEG1, MPI, MPPE1, MPRIP, MRAS, MRGPRF, MRPL52, MSMO1, MSN, MSRA, MSRB1, MSRB2, MT1E, MT1F, MT1H, MT2A, MTARC1, MTARC2, MTDH, MTHFD1, MTHFS, MTM1, MTMR1, MTMR10, MTNAP1, MTR, MTSS1, MTTP, MUC19, MVD, MVK, MYCT1, MYD88, MYF6, MYH10, MYH11, MYH4, MYLK, MYO10, MYO18A, MYO1B, MYO1C, MYO1D, MYO7A, MYORG, MYRIP, MZB1, N4BP2L1, NAA80, NAAA, NADK2, NAGK, NAGLU, NAGS, NAP1L5, NAPA, NAPB, NAPEPLD, NAPRT, NAT2, NATD1, NAV1, NAXD, NCAM1, NCLN, NCOA7, NDEL1, NDRG2, NDUFA11, NDUFA12, NDUFA13, NDUFA2, NDUFA3, NDUFA5, NDUFA6, NDUFA7, NDUFA8, NDUFA9, NDUFAB1, NDUFAF5, NDUFB1, NDUFB11, NDUFB2, NDUFB4, NDUFB5, NDUFB6, NDUFB7, NDUFB8, NDUFB9, NDUFC2, NDUFS1, NDUFS2, NDUFS3, NDUFS4, NDUFS5, NDUFS7, NDUFS8, NDUFV1, NDUFV2, NEIL2, NEO1, NEXN, NFASC, NFIA, NFIB, NFIC, NFKBIA, NGFR, NHERF2, NHLRC1, NHLRC3, NHSL1, NHSL2, NIF3L1, NIPSNAP1, NIPSNAP3A, NIT1, NIT2, NKIRAS1, NLN, NLRX1, NMNAT1, NMNAT3, NMRAL1, NMRK1, NNMT, NNT, NOAZFP, NOMO1, NOS3, NOSTRIN, NOXA1, NPNT, NPR3, NPRL2, NPRL3, NQO2, NR1D2, NR1H4, NRDE2, NT5C, NT5C3B, NTAN1, NUBPL, NUDT12, NUDT16, NUDT3, NUDT5, NUDT6, NUDT7, NUDT8, NUDT9, NUMB, NUMBL, OARD1, OAS2, OASL, OBSCN, OGDH, OGDHL, OGFOD2, OGN, OMA1, OPA3, OPLAH, ORM2, ORMDL1, ORMDL3, OSBPL11, OSBPL9, OTC, OXLD1, OXNAD1, OXSM, P2RX7, P4HB, P4HTM, PACS1, PAFAH2, PAH, PAIP2B, PALM2AKAP2, PALM3, PALMD, PAN2, PANK1, PAPSS2, PAQR7, PARK7, PARL, PARP14, PARP9, PARVA, PATJ, PAWR, PBLD, PC, PCBD1, PCBD2, PCCA, PCCB, PCDH1, PCK1, PCK2, PCMTD1, PCMTD2, PCSK6, PCTP, PCYOX1, PCYT2, PDE2A, PDE3B, PDE8A, PDF, PDGFRA, PDHX, PDK2, PDK4, PDLIM1, PDLIM2, PDLIM5, PDSS2, PDXP, PEBP1, PECR, PEPD, PEX10, PEX11A, PEX11G, PEX12, PEX14, PEX2, PEX5, PEX7, PFKFB1, PGM1, PGM2, PGM5, PGPEP1, PGRMC1, PGRMC2, PHB1, PHB2, PHGDH, PHKA1, PHKA2, PHKB, PHKG2, PHLDB2, PHOX2B, PHYH, PHYHD1, PHYKPL, PI4KA, PICALM, PID1, PIGV, PIK3C2G, PIK3CA, PIK3CG, PIK3R1, PIK3R4, PIPOX, PISD, PITPNB, PITPNM2, PKLR, PKP2, PKP4, PLA2G12B, PLA2G15, PLAAT3, PLAC9, PLCD1, PLCG2, PLCH1, PLCL1, PLCL2, PLD2, PLD3, PLEKHA6, PLEKHA7, PLEKHF1, PLEKHM2, PLEKHO1, PLIN5, PLPBP, PLPP3, PLXNB1, PNMA2, PNPLA4, PNPLA7, PNPO, POLDIP2, POLG, PON1, PON3, POR, PPA2, PPCS, PPFIBP2, PPIF, PPL, PPM1A, PPM1B, PPM1K, PPP1R12B, PPP1R12C, PPP1R13B, PPP1R14A, PPP1R16A, PPP1R1A, PPP1R3B, PPP1R3E, PPP1R7, PPP2R2D, PPP2R5C, PPP3CC, PPP6R2, PPT1, PRAG1, PRCP, PRDX1, PRDX3, PRDX5, PRDX6, PRELP, PRF1, PRG4, PRKAA1, PRKAB2, PRKAG1, PRKAG2, PRKCH, PRKCZ, PRKG1, PRMT7, PROCR, PRODH, PRODH2, PRPS2, PRPSAP2, PRR36, PSD4, PSMA1, PSMA2, PSMA3, PSMA4, PSMA5, PSMA7, PSMB1, PSMB10, PSMB2, PSMB3, PSMB4, PSMB6, PSMB7, PSMB8, PSMB9, PSME1, PSME2, PSTPIP2, PTER, PTGDS, PTGFRN, PTGIR, PTGR1, PTGR2, PTGR3, PTK2B, PTMS, PTPN11, PTPN18, PTPN21, PTPN3, PTPN6, PTS, PURA, PUS10, PVALB, PXDC1, PXMP2, PYGB, PYGL, PYGM, PYHIN1, PYROXD2, PYURF, QDPR, RAB11FIP2, RAB11FIP3, RAB17, RAB20, RAC3, RAD23B, RALB, RALBP1, RANBP17, RAP2C, RAPGEF4, RAPGEF5, RASAL3, RASIP1, RASSF5, RBBP9, RBKS, RBL2, RBM43, RBP5, RCCD1, RCHY1, RDH11, RDH14, RDH16, RDH5, RDX, REEP3, REEP5, REEP6, RENBP, REPS2, RETSAT, RFNG, RFTN1, RGN, RHBDF1, RHOD, RIDA, RIGI, RILP, RIPK4, RIPOR2, RMC1, RMDN2, RMDN3, RMND1, RNASE2, RNASEL, RNF14, RNF185, RNF26, RNLS, RNPEP, ROR2, RPL13A, RPL36AL, RPS10, RPS15, RPS24, RPUSD4, RRAS, RRAS2, RSU1, RTN4IP1, RTP3, RUFY3, RUSF1, RWDD2B, S100A13, S1PR1, SACK1H, SACS, SAMD4A, SAR1B, SARDH, SAT2, SBF1, SBF2, SCARB2, SCARF1, SCCPDH, SCLT1, SCLY, SCO1, SCO2, SCP2, SCRN2, SCRN3, SDHA, SDHAF1, SDHAF4, SDHB, SDHC, SDHD, SDR39U1, SDS, SDSL, SEC11C, SEC14L2, SEC14L3, SEC14L4, SEC16B, SEC22B, SEC23A, SEC31A, SEC63, SELENBP1, SELENOO, SELENOP, SELENOT, SENP8, SEPHS2, SEPSECS, SEPTIN1, SEPTIN4, SERAC1, SERPINA11, SERPINA4, SERPINA6, SERPINA7, SERPINC1, SERPING1, SESN2, SETD7, SETMAR, SEZ6L2, SFXN1, SFXN2, SFXN3, SFXN5, SGCB, SGCD, SGK3, SH2B1, SH3BGRL, SH3BGRL2, SH3BP5, SHANK3, SHB, SHFL, SHMT1, SHMT2, SHOC2, SHPK, SHROOM3, SIGIRR, SIGMAR1, SIK3, SIPA1, SIPA1L1, SIRT3, SIRT5, SKAP1, SLC10A1, SLC12A6, SLC13A5, SLC15A3, SLC16A2, SLC17A2, SLC17A3, SLC19A3, SLC1A2, SLC20A2, SLC22A1, SLC22A7, SLC22A9, SLC23A1, SLC25A10, SLC25A11, SLC25A13, SLC25A15, SLC25A16, SLC25A20, SLC25A21, SLC25A23, SLC25A25, SLC25A26, SLC25A4, SLC25A42, SLC25A46, SLC26A1, SLC27A1, SLC27A2, SLC27A5, SLC28A1, SLC2A2, SLC2A8, SLC2A9, SLC31A1, SLC33A2, SLC35A3, SLC35A5, SLC35D1, SLC37A4, SLC38A3, SLC38A4, SLC39A11, SLC39A14, SLC39A5, SLC3A1, SLC43A1, SLC43A3, SLC44A2, SLC46A3, SLC47A1, SLC4A4, SLC66A2, SLC67A2, SLC6A1, SLC6A12, SLC7A2, SLC8A3, SLC8B1, SLC9B2, SLCO1B1, SLCO2B1, SLFN5, SMCO4, SMIM12, SMIM19, SMIM20, SMIM24, SMLR1, SMOC1, SMPD1, SNED1, SNTA1, SNTB1, SNX1, SNX18, SNX9, SOD1, SOD3, SORBS1, SORBS2, SORBS3, SORD, SORL1, SOWAHB, SPART, SPATA20, SPCS2, SPCS3, SPG7, SPHK2, SPON1, SPP2, SPR, SPRYD4, SPRYD7, SPTAN1, SPTBN1, SPTBN2, SPTBN5, SRCIN1, SRD5A1, SRD5A2, SRPRA, SRPX, SRR, SSH1, SSH3, ST3GAL6, STAB2, STARD10, STARD5, STBD1, STEAP3, STEAP4, STIM1, STING1, STK11, STK16, STN1, STON2, STS, STX8, STXBP1, SUCLA2, SUCLG1, SUCLG2, SULT1A1, SULT1A2, SULT1B1, SULT2A1, SULT2B1, SUOX, SYBU, SYNE1, SYNE3, SYNJ2BP, SYNM, SYNPO2, SYT1, SYTL1, SYTL4, SZT2, TAB2, TAMM41, TAPBPL, TAPT1, TAT, TBC1D10A, TBC1D10C, TBC1D12, TBC1D17, TBC1D24, TBC1D9B, TBCEL, TBX3, TCAIM, TCF4, TDO2, TEK, TESK2, TFAM, TFR2, TGFBR2, TGFBR3, THAP4, THEMIS, THNSL1, THNSL2, THOP1, THRSP, THTPA, TIE1, TIMM13, TIMM8B, TINAGL1, TIPE1, TJP2, TK2, TKFC, TLCD4, TLN2, TLR3, TLR8, TM7SF2, TM7SF3, TMED4, TMEM102, TMEM129, TMEM134, TMEM143, TMEM175, TMEM177, TMEM186, TMEM192, TMEM238, TMEM245, TMEM256, TMEM259, TMEM260, TMEM35B, TMEM47, TMEM50A, TMEM53, TMEM82, TMEM94, TMOD1, TMOD3, TMT1A, TMUB1, TNFAIP1, TNFSF10, TNIK, TNXB, TOM1L2, TOR1A, TOR1B, TOR2A, TPD52L1, TPI1, TPK1, TPM1, TPM3, TPMT, TPP2, TPPP, TPPP2, TPST2, TRADD, TRAF1, TRAK2, TRANK1, TRAPPC10, TRAPPC2B, TRAPPC5, TRAPPC6B, TRAPPC8, TRAPPC9, TREX1, TRIM13, TRIM14, TRIM15, TRIM21, TRIM22, TRIM25, TRIM38, TRIM4, TRIM5, TRIM66, TRIOBP, TRPM7, TSC22D3, TSPAN14, TSPAN33, TSPAN9, TSPYL4, TST, TSTD2, TTC21B, TTC36, TTC38, TTC7B, TTPA, TTR, TUBE1, TUBGCP5, TUFM, TUSC2, TUT7, TXNDC16, TXNL4B, TXNRD2, TXNRD3, UACA, UBA7, UBE2L6, UBR3, UBTD1, UBXN6, UFL1, UFM1, UFSP2, UGP2, UGT1A1, UGT1A3, UGT1A4, UGT1A6, UGT1A7, UGT1A9, UGT2A3, UGT2B10, UGT2B15, UGT2B4, UGT2B7, UGT3A1, UNC13C, UNC93B1, UPB1, UQCRB, UQCRC1, UQCRC2, UQCRFS1, UQCRQ, UROC1, USP12, USP38, USP4, USP6NL, UVRAG, VAC14, VAMP2, VAMP5, VAPB, VASN, VCL, VIPR1, VPS13A, VPS13D, VPS25, VPS26B, VPS36, VPS4B, VTI1B, VWA8, WARS1, WDFY4, WDR13, WDR20, WDR24, WDR44, WDR59, WDR7, WDR73, WLS, WWOX, WWP1, XAF1, XDH, XPNPEP3, XYLB, ZBTB20, ZDHHC14, ZFAND2B, ZFPM1, ZHX3, ZNRF2, ZYG11B

Column: mmc1.xlsx-Zhongshan-HCC-Prognosis-associated_protein_candidates_from_Zhongshan-HCC_cohorts
Genes (473): A1CF, ABAT, ABCA6, ABCC6, ABCD4, ABHD10, ACAA1, ACAD8, ACAD9, ACADM, ACADS, ACADSB, ACADVL, ACAT1, ACE, ACOT1, ACOT12, ACOT2, ACOX2, ACSM5, ACTA2, ACTB, ACTC1, ACTG1, ACTR2, ACY1, ACY3, ADH1A, ADHFE1, ADK, AGMAT, AGMO, AGO3, AGPAT2, AGPAT3, AHCY, AIMP2, AK1, AKR1D1, AKT1, ALAD, ALDH2, ALDH4A1, ALDH7A1, ALDH8A1, ALDOB, ALG5, AMT, AP2A1, AP2M1, AP2S1, APEH, APOA1, APOB, APOC3, APOD, APOL1, APPL1, ARF5, ARF6, ARHGEF12, ARL6IP5, ARPC4, ASGR1, ASGR2, ASPG, ATP1B1, ATP5F1A, ATP5F1B, ATP5F1C, ATP5F1D, ATP5MG, ATP5MK, ATP5PB, ATP5PD, ATP5PO, AUH, AXL, BAIAP2, BCHE, BCKDK, BCL2L13, BPHL, BTN3A3, C1RL, C2orf72, C6orf120, CA1, CA5A, CALM1, CALM2, CALM3, CAMK2D, CAST, CAVIN2, CBR4, CCDC25, CD5L, CD81, CD99L2, CDC42BPB, CDC50A, CDO1, CENPV, CERS4, CFAP20, CFL2, CHKB, CHN2, CISD3, CLCC1, CLDN3, CLIC2, CLPX, CNBP, COLEC11, COQ7, COQ8A, COQ9, COX4I1, COX7A2, COX7A2L, COX7C, COX8A, COXFA4, CPS1, CRAT, CRYBG1, CRYL1, CRYZ, CTDSP1, CYB5A, CYB5B, CYP27A1, CYP2A6, CYP2B6, CYP2C18, CYP2C8, CYP2C9, CYP2D6, CYP2J2, CYP39A1, CYP4A11, CYP4F12, CYP4F2, CYP4F3, DAO, DBT, DCLK1, DCXR, DDAH1, DDC, DDRGK1, DDX19B, DEF6, DES, DHRS1, DHTKD1, DLST, DMD, DPY19L1, EARS2, ECHDC2, ECHS1, ECI1, ECI2, EEF1AKMT1, EGFR, ENTPD5, EPB41L5, EPB42, EPHX1, EPHX2, EPN1, EPS8L2, ERN1, ETFA, ETFB, EXOC3L4, FAM151A, FAM185A, FARP1, FBP1, FBXL8, FDX1, FECH, FERMT2, FES, FH, FJX1, FLNB, FMO5, FOLR2, FTCD, FXYD1, GALE, GALT, GANAB, GATD3, GATM, GCDH, GCHFR, GHITM, GIPC2, GLUD1, GLYAT, GLYCTK, GNAI2, GNAQ, GNB2, GNPNAT1, GOLGA3, GOLT1A, GOT2, GRAMD4, GRPEL1, GRTP1, GSTO1, GSTT2B, GZMK, HACD2, HADHA, HADHB, HAO1, HBB, HBD, HDAC6, HDAC7, HDLBP, HEBP1, HECTD3, HEPACAM, HIBADH, HIBCH, HIGD1A, HINT2, HMGCS2, HPD, HPGD, HPN, HSD17B13, HSD17B8, IBA57, IDNK, IL33, INPP1, ISOC1, ITCH, ITGA1, ITGA9, IVD, IYD, JAK1, JCHAIN, KARS1, KGD4, KIAA1671, KIF13B, KIF1C, KLKB1, KYNU, LACTB, LAP3, LDAH, LONP2, LPIN2, LPIN3, LRP1, LRRC14, LYPLA1, MAN2C1, MAP2K3, MAP6, MAP7D1, MARCO, MBLAC2, MCC, MCCC1, MCCC2, MCEE, MEAK7, MGST2, MLEC, MLYCD, MMAA, MMAB, MMUT, MSRA, MSRB2, MST1, MT-CYB, MTARC2, MTCH2, MTHFS, MTMR9, MTRF1, MYD88, NADK2, NAGLU, NAPRT, NAT8, NDUFAB1, NDUFV3, NHERF2, NIPSNAP1, NLRX1, NSDHL, NSUN6, NUBPL, OCIAD1, OXSM, PALMD, PALS1, PARP9, PARVA, PAXX, PBLD, PCSK6, PDE3B, PDIA5, PDLIM2, PDLIM5, PEBP1, PEMT, PEX11A, PFKL, PGM1, PGRMC1, PHKG2, PHYH, PID1, PITPNB, PKLR, PLPBP, PLSCR4, PMPCB, PNPLA6, PON1, PON3, POR, PPA2, PPFIBP2, PPIF, PPM1A, PPP1R3B, PPP2R2A, PRDX3, PRKAA1, PRKAB2, PRKAG1, PRKAR2B, PSMA5, PSMA7, PSMB3, PSMB4, PSME1, PSME2, PTGR3, QARS1, RAB32, RAB33B, RABGGTB, RABL6, RACK1, RAD23A, RAP2C, RARS1, RBKS, RBMXL1, RELB, RMDN2, RMDN3, RNF170, RPL5, RPLP0, RPS27L, RRAS2, RRBP1, RXRA, SAR1B, SARAF, SBDS, SCLY, SCO1, SDHD, SEC11A, SEC13, SEC14L1, SEC23A, SEC24D, SELENOO, SELENOT, SEPSECS, SETD1A, SETD9, SFXN5, SIGLEC7, SIGMAR1, SIRT3, SIRT5, SLC22A7, SLC25A15, SLC25A20, SLC25A25, SLC25A42, SLC27A5, SLC2A2, SLC2A9, SLC35A3, SLC37A4, SLC38A3, SLC4A1, SLCO1B1, SLCO2B1, SLU7, SMIM12, SNCA, SNX17, SNX6, SORBS3, SORD, SPR, SPTA1, SPTB, SSR1, SSR4, STARD5, STEAP4, STS, STXBP3, SUCLG1, SUCLG2, SULT1A2, SUMF2, SYNE2, SYNJ2BP, TAPT1, TBC1D10A, TBL2, TDRD3, TDRD7, TECPR1, TESK2, TFR2, TGM2, TKFC, TLCD4, TMED5, TMEM120A, TMPRSS6, TMT1A, TNS2, TPMT, TRIM22, TRIM23, TSPAN31, TST, TXNRD2, UAP1, UFSP2, UGT2A3, UPB1, UROS, USO1, VAV2, VPS26C, VPS35L, VPS36, VPS4A, VSNL1, VTI1B, WDR1, ZNF511

Column: mmc1.xlsx-Candidate-Prioritized_HCC-associated_protein_targets_ranked_by_Relevance_Score
Genes (162): A1CF, ABCA6, ABCC6, ABHD10, ACADM, ACADS, ACADSB, ACADVL, ACAT1, ACE, ACOT12, ACOX2, ACSM5, ACY3, AGMAT, AGO3, AHCY, AKR1D1, AKT1, ALAD, ALDH2, ALDH4A1, ALDOB, AP2M1, AP2S1, APOA1, APOC3, APOD, ARF6, ARL6IP5, ATP5F1A, ATP5F1B, ATP5F1C, ATP5PB, ATP5PD, ATP5PO, AUH, AXL, BAIAP2, BCKDK, CALM3, CAST, CAVIN2, CD81, CDC42BPB, CDO1, CFL2, CLPX, COQ8A, COX4I1, COX7A2, CPS1, CRYL1, CRYZ, CYB5A, CYP27A1, CYP2A6, CYP2B6, CYP2C8, CYP2C9, CYP2D6, CYP2J2, CYP4A11, DCXR, DDAH1, DDX19B, DHRS1, DHTKD1, DLST, ECHS1, ECI2, ENTPD5, EPB41L5, EPHX1, EPHX2, ETFA, ETFB, FARP1, FBP1, FBXL8, FDX1, FERMT2, FH, FTCD, GCDH, GIPC2, GLUD1, GOT2, GRPEL1, GSTO1, HADHA, HADHB, HDAC6, HDLBP, HIBCH, HINT2, HMGCS2, HPD, HPN, HSD17B13, IL33, ISOC1, ITCH, ITGA1, JAK1, LACTB, LAP3, LRP1, MCC, MCCC1, MGST2, MSRA, MYD88, NLRX1, NUBPL, PARVA, PBLD, PCSK6, PDE3B, PDLIM2, PDLIM5, PEBP1, PGM1, PGRMC1, PHKG2, PLPBP, PON1, PON3, POR, PPFIBP2, PPM1A, PRDX3, PRKAA1, PRKAB2, PSMA5, PSMA7, PSMB3, PSMB4, PSME1, RAP2C, RRAS2, SDHD, SEC23A, SEPSECS, SIRT3, SIRT5, SLC22A7, SLC25A15, SLC25A20, SLC27A5, SLC2A2, SLC2A9, SLC35A3, SLCO1B1, SORBS3, STEAP4, SUCLG1, SUCLG2, SYNJ2BP, TFR2, TKFC, TRIM22

Column: mmc2.xlsx-Sheet1-Unnamed_1
Genes (150): A1CF, ABCA6, ABCC6, ABHD10, ACADM, ACADS, ACADSB, ACADVL, ACAT1, ACE, ACOT12, ACOX2, ACSM5, ACY3, AGMAT, AGO3, AHCY, AKR1D1, AKT1, ALAD, ALDH2, ALDH4A1, ALDOB, AP2M1, AP2S1, APOD, ARF6, ARL6IP5, ATP5F1A, ATP5F1B, ATP5F1C, ATP5PO, AUH, AXL, BAIAP2, BCKDK, CALM3, CD81, CDC42BPB, CDO1, CLPX, COQ8A, COX4I1, CPS1, CRYL1, CRYZ, CYB5A, CYP27A1, CYP2A6, CYP2B6, CYP2C8, CYP2C9, CYP2D6, CYP2J2, CYP4A11, DCXR, DDAH1, DDX19B, DHRS1, DHTKD1, DLST, ECHS1, ECI2, ENTPD5, EPB41L5, EPHX1, EPHX2, ETFA, ETFB, FARP1, FBP1, FBXL8, FERMT2, FH, FTCD, GCDH, GIPC2, GLUD1, GOT2, GRPEL1, GSTO1, HADHA, HADHB, HDAC6, HDLBP, HIBCH, HINT2, HMGCS2, HPD, HPN, HSD17B13, IL33, ISOC1, ITCH, ITGA1, JAK1, LACTB, LAP3, LRP1, MCCC1, MGST2, MSRA, MYD88, NLRX1, NUBPL, PARVA, PBLD, PCSK6, PDE3B, PDLIM2, PDLIM5, PEBP1, PGM1, PGRMC1, PHKG2, PLPBP, PON1, PON3, POR, PPFIBP2, PPM1A, PRDX3, PRKAA1, PRKAB2, PSMA5, PSMA7, PSMB4, RAP2C, RRAS2, SDHD, SEC23A, SEPSECS, SIRT3, SIRT5, SLC22A7, SLC25A15, SLC25A20, SLC27A5, SLC2A2, SLC2A9, SLC35A3, SLCO1B1, SORBS3, STEAP4, SUCLG1, SUCLG2, SYNJ2BP, TFR2, TKFC, TRIM22

Column: mmc4.xlsx-Sheet1-Unnamed_1
Genes (297): AADAC, ABCA13, ABCC1, ACP2, ACP3, ADAM10, ADAM17, ADAM9, ADCK1, ADGRG6, ADGRL2, AFP, AGA, ALCAM, ALG9, ANO6, ANPEP, APMAP, APOB, ARSB, ARSL, ASAH1, ASGR2, ASPH, ATP1B3, ATP6AP1, ATP6V0A2, ATP6V0E1, ATP7A, ATRN, B3GLCT, B4GALT3, BCAM, BSCL2, BSG, BTD, BTN3A3, C1RL, C3, C5orf34, CADM1, CALU, CASD1, CCP110, CD164, CD276, CD46, CD47, CD63, CD68, CDC42BPB, CDC50A, CDH17, CDH2, CEACAM1, CEMIP2, CERS2, CERS6, CES1, CFI, CLDND1, CLN5, CLPTM1, CLPTM1L, CLU, CNPY3, CNTNAP1, COCH, COL2A1, COLGALT1, CPD, CPVL, CREG1, CRELD1, CRLF1, CRTAP, CTSA, CTSC, CTSD, CTSL, CTSV, CTSZ, CXADR, DPP4, DSC3, ECE1, EDEM3, EFNA2, EGFR, EIF2AK3, EMC1, ENPP1, ENPP4, EOGT, ERAP2, ERBB3, ERGIC2, ERLIN1, ERO1A, F10, F2, F3, FAM20B, FAM234A, FGB, FGG, FKBP10, FKBP14, FKBP9, FKRP, FN1, FOXRED2, FRAS1, FUCA2, GAA, GALNT1, GBA1, GGCX, GGH, GLA, GLB1, GLG1, GNS, GOLIM4, GOLM1, GOLM2, GPC3, GPR107, GRN, GUCY2C, GUSB, GXYLT1, H6PD, HELZ2, HEXA, HS2ST1, HSP90B1, HSPA13, HYOU1, ICAM1, IGF1R, IGF2R, IGSF3, IKBIP, IL17RA, IL6ST, INHBE, INSR, ITGA1, ITGA2, ITGA5, ITGA6, ITGAV, ITGB1, ITGB5, ITPR3, ITPRIP, JAG1, KIAA0319L, LAMA5, LAMB1, LAMC1, LAMP1, LAMP2, LGALS3BP, LGMN, LIPA, LMAN2, LMBRD1, LMF2, LOX, LRP1, LRPAP1, LTBR, M6PR, MAN2B1, MEP1A, MET, MIA2, MIA3, MINPP1, NAGA, NAGLU, NCLN, NCSTN, NEMP1, NEU1, NOMO3, NPTN, NRCAM, NUP210, OGFOD3, OR52N4, ORM1, OS9, OSTM1, P3H1, P3H4, P4HA1, P4HA2, PBXIP1, PCYOX1, PDIA3, PECAM1, PGAP3, PIGS, PIGT, PKD1, PLBD2, PLD3, PLOD1, PLOD2, PLOD3, PLXNB2, POFUT1, POFUT4, POGLUT1, POGLUT2, POMK, PON2, PON3, PPT1, PPT2, PRCP, PRKCSH, PSAP, PTPRK, PTTG1IP, PVR, RAET1L, RCN1, RNASET2, RPN1, RPN2, SCARB2, SEL1L, SEL1L3, SEMA4C, SERPINA1, SERPIND1, SERPING1, SERPINH1, SIAE, SIL1, SIRPA, SLC12A7, SLC1A5, SLC29A2, SLC39A14, SLC3A2, SLC44A1, SLC6A14, SORT1, SSR1, SSR2, STT3A, STT3B, SUCO, SUN1, SUN2, SUSD1, SYPL1, TF, TFRC, TLR10, TM2D1, TM2D3, TM9SF3, TMED4, TMED9, TMEM131, TMEM181, TMEM245, TMEM259, TMEM87A, TMEM87B, TMTC4, TNFRSF8, TOR1A, TOR1AIP2, TOR1B, TOR4A, TPP1, TPX2, TSPAN3, TSPAN8, TXNDC11, TXNDC15, UBASH3A, UGGT1, UGT1A9, UGT2B7, VASN, VSIR, VTN, WFS1, ZNF117
